Source: Rummagene, which extracts columns of genes from supplementary tables. Genes are given as human symbols even where the study used another organism, and not in the table's order.

Genes (8): ENPP1, ATIC, RRM1, TYMS, DNMT1, DHFR, GART, XDH
Column: 12859_2017_Article_1637.nxml--Target_Enzyme

Paper: PMC5471945
